Paper: PMC12088293
Source: Rummagene, which extracts columns of genes from supplementary tables. Genes are given as human symbols even where the study used another organism, and not in the table's order.

Column: main.nxml-Table_1-Syndrome
Genes (21): AARS1 CHST14 CHST3 COG4 COL3A1 DSE EIF4A3 FBN2 FLNB GDF5 MYH3 MYH8 MYMK NDRG1 PEX26 PIEZO2 RBM20 SKI SLC26A2 TGDS WNT7A
